Gene lists read by software from the paper's tables and supplementary files (Rummagene). Names were converted to human gene symbols, whatever the organism studied; row order is not kept.

Genes (11): ACVR1B, C1QA, C1QB, C1QC, CFD, FCER1G, MMP2, PIK3R2, SYK, VAV3, WNT10A
Column: Table_7.XLSX-Sheet1-gene; Table_1.XLSX-Sheet1-Gene
Caption: (Supplementary Tables S5, S6) by using RT-QPCR method, and the results are shown in **Supplementary Table S7**  RT-QPCR results of 11 selected genes that were differentially expressed in the rumen epithelium among groups  Click here for additional data file

Genes (94): ACVR1B, ASAP3, BIRC5, C1QA, C1QB, C1QC, C1R, C1S, CCNB1, CD14, CD74, CDC20, CDK1, CFD, CHEK1, CLDN23, CLDN3, CLDN7, COL1A1, COL1A2, COL3A1, COL4A6, CORO1A, CRAT, CSF1, CSF1R, CTSK, CTSL, CTSS, CXCR4, CYTH2, DBF4, DFFA, E2F1, EPHX2, ERBB2, F2R, FAR1, FCER1G, FGFR2, HMGCL, HSPA4, IKBKE, INHBB, ITGB8, JAG1, LAMB1, LMNB2, MAD2L1, MAP2K6, MCM2, MCM4, MCM5, MCM6, MET, MMP2, MPV17L2, MRC2, NFYC, NOS2, NOTCH1, OTX1, PCNA, PDGFC, PDGFRA, PDGFRB, PIK3R2, PLAU, PLK1, PRKCE, PTK2B, PTTG1, RAB7B, RILP, RRM2, SKP2, SLC25A17, SMAD3, SPG21, SYK, TAP1, TAP2, TFPI, TGFB1, THBS4, THY1, TLR2, TLR5, TUBB6, VAV3, VWF, WNT10A, WNT5A, WNT5B
Column: Table_5.XLSX-Sheet1-Gene
Caption: the enriched pathways, when the diets shifted from LC to MC, were listed in **Supplementary Table S5**  Differentially expressed genes in the pathways related to the immune system and cellular processes when the diets shifted from LC to MC  Click here for additional data file

Genes (35): ACVR1B, BMP4, C1QA, C1QB, C1QC, CAV1, CAV2, CFD, CFL2, COL4A1, COL4A2, FCER1G, FLNA, FN1, FOSL1, GAB2, ITGA3, ITPR1, KAT6A, MAP2K7, MAPK12, MAPK13, MMP2, MYL9, MYLK, PIK3R1, PIK3R2, PLA2G4F, PPP1R12C, SYK, TNFAIP3, TRAF2, VAV3, WNT10A, WNT7B
Column: Table_6.XLSX-Sheet1-Gene
Caption: the enriched pathways, when the diets shifted from MC to HC, were listed in **Supplementary Table S6**  Differentially expressed genes in the pathways related to the immune system and cellular processes when the diets shifted from MC to HC  Click here for additional data file

Paper: PMC6842973
